Paper: PMC4622872
Source: Rummagene, which extracts columns of genes from supplementary tables. Genes are given as human symbols even where the study used another organism, and not in the table's order.

Column: kepi-10-02-1003746.nxml--Gene
Caption: The effects of gene hypomethylation have been less studied but the phenomenon is common (**Table 2**)  List of genes hypomethylated in melanomaCD2CARD15COL19A1DDX26BEMR3EVI2AGAGE 1–6GPR89AHLA-DP1IFNGIL2ITKKLK10LATLARP7MPOMAGE-A1MAGE-A2MAGE-A4MAGE-A6NY-ESO-1NIPBLp15PRAMEPSCAPTHLHPTHR1POLA1SSX 1–5TNFSF8TAF1
Genes (23): ADGRE3, CD2, COL19A1, EVI2A, GPHRA, IFNG, IL2, INTS6L, ITK, KLK10, LARP7, LAT, MPO, MRPL28, NIPBL, NOD2, POLA1, PRAME, PSCA, PTH1R, PTHLH, TAF1, TNFSF8
